Gene lists read by software from the paper's tables and supplementary files (Rummagene). Names were converted to human gene symbols, whatever the organism studied; row order is not kept.

Genes (386): ROR1 HYCC2 VSNL1 TRPS1 DNAJB14 SEMA6A ELMOD1 DUSP5 IRS2 UBR1 COL17A1 HAPLN1 DKK2 PPP1R12A NEMF STRN SYNCRIP KCNN3 MAPK8 MAFK ZEB2 VAPA NETO2 TMEM69 IGFBP5 RHOQ WRNIP1 TIAL1 APH1B SEMA3A SEMA5A FAM135B TRIM33 RBM20 CCNG1 ZCCHC14 EBF3 TMOD2 PLEKHG3 CLOCK SGMS2 RAB10 CTDSPL2 DCUN1D5 ARHGAP42 ALG10B ROBO2 USP8 MBNL2 KRT1 PDE4D KRT85 SNTB2 YWHAQ PHF12 MBNL3 SLC39A9 ELL2 MED14 USP49 KAT6A ID4 KAT6B SRSF1 ACO2 ZNF197 SIX4 PRKAB1 TFDP2 PLXDC2 ZNF608 E2F3 PPTC7 C11orf91 TENM1 PTCH1 ATM TSC22D2 EGR3 OSBPL8 PTPN3 HDX TRPV3 RAP2A NSG1 CSN2 SESTD1 NLK VCAN EIF5A2 LRRC40 CDH10 RAPGEF1 ATG14 RFX7 GMFB C4orf33 CREBRF SRC LNX2 SCN1A NUDT21 STRBP NIPAL2 MBNL1 XKR4 GUCY1A2 PDGFD RBM47 PLXNA4 ATF2 DORIP1 SLC17A6 ASXL1 MICAL2 GRHL3 MYEF2 BCL7A BBX ROBO1 VGLL4 NUFIP2 SPARC KYNU MAN1A2 AFF4 FYN PDAP1 PIK3CA ZC4H2 KLHL15 NAA50 MMAB RFX6 FAT3 BMPR1B GABRA1 SH3BGR ARID2 GPRC5B CLVS2 NFYA SIK2 CUL1 KCTD9 TDRD6 HNRNPL KRT35 FOXK1 ELK4 ADPGK TCF12 SOSTDC1 AFAP1L2 PAQR3 COL4A4 CREB3 GLCCI1 DCUN1D1 PRDM10 FAT1 DR1 FAM13B TADA1 SIK1 SLC4A4 DENND6A CREB1 ABCE1 DCX DGKH PLAA TARDBP YTHDF3 HOOK3 PRKCB PHLDA1 RLIM ACADSB TMEM100 UBN2 PEX5L CADM2 FAM114A1 RASAL2 PRICKLE2 EVI2B DLX5 TSC22D1 SP4 ANP32E SPEN ETV1 CNNM3 PARM1 PRPF19 MGAT3 PRPS2 TNFSF15 CCNJ DDX6 GPR155 DLG5 PTP4A1 NFIL3 SCGB2A1 ZFHX4 ADAMTS17 MAP4K3 LASP1 CASK NAA30 MCTP1 TNRC6B SYNC EDNRA SMC5 TNPO1 NFIB BMP2 BTAF1 CAMTA1 DCUN1D4 TNC GLS LCOR SLC7A14 LPO SPIRE1 OPA1 PANK1 SOCS6 RSBN1 GPATCH1 DICER1 STK17B HADHB RAP1A RTKN2 KCNB1 KCNQ3 DUS4L NALF1 LPP ZNF148 SMAD9 KHDRBS1 OVOL1 WWC2 TEDDM1 CITED2 SREK1 MAP3K1 KIF2A CRACD SGK3 DNM1L CREBZF CSRNP2 RNF34 WDR41 DPM1 HOXD3 PITX2 SLC30A6 PRKG1 SEC62 AAK1 ADK MSI2 SNAI2 MAP3K2 GPR85 ACVR2A SETBP1 MCTS1 NUCLEOLIN FOXP1 PLD1 TWF1 NBEA ZBTB20 NPR3 RHOJ STX16 UPF2 NR1D2 SRA1 XRN2 LRRCC1 RAB27B RPGRIP1L SHC3 FOSL2 GUF1 NEDD9 IMPA1 SGTB BMI1 GPR180 ARHGAP12 PLCXD3 CDYL2 CAB39 WDR37 COMMD3-BMI1 SLC12A2 CDK13 TLL2 GXYLT1 SMURF2 LRATD1 ZEB1 PCBP2 PRKAA2 VAMP1 TRIM71 KCMF1 PRKCI KLHL14 DNAJC21 DGKB PAPSS2 IVNS1ABP DCP2 PXDN TAOK1 DOCK10 ANTXR2 ZNF292 UGCG TADA2B SHH EIF4E RAVER2 CHD2 GABBR2 KCNJ15 ZMYM2 ADAMTS5 ETS1 NOVA1 KCNK10 YAF2 CHD9 CAPS FUBP3 PHLDA3 TAF5 AHR CDH6 NEDD4L MATR3 NUAK1 INSIG1 ARSB FOXN2 MAP3K5 ANKRD52 AP1G1 COPS7B TCF4 PRKCA ZNF281 ZMIZ1 BTBD7 TBCEL VAV3 THSD7A DIP2B SLC9A7 GABARAPL1 LRRC28 EBF2 ACER3 ETS2 RPS6KA5 IL24 TTC39A C7orf25 APPL1 TMEM248 MEGF11 ZMYM4 HNRNPUL2 GPC4
Column: mmc1.xlsx-Supplementary_Table_1-Supplementary_Table_1_The_downstream_targets_of_miR-203a-3p_were_predicted_by_TargetScan_and_miRDB_databases

Paper: PMC11544058
